Paper: PMC9685902
Gene lists read by software from the paper's tables and supplementary files (Rummagene). Names were converted to human gene symbols, whatever the organism studied; row order is not kept.

Column: 41065_2022_259_MOESM1_ESM.docx-1-mRNA
Caption: co-expression network, we found 54 target miRNAs with broad correlations among the marker genes (**S1**)  Additional file 1. The Supplementary Material for this article can be found online at Mendeley Data, V1, DOI:https://doi.org/10.17632/58hf8kz9tm.1
Genes (5): APOBEC3B, HMGCS2, IRAK3, SLC6A14, TIMP1
